Paper: PMC1274258
Gene lists read by software from the paper's tables and supplementary files (Rummagene). Names were converted to human gene symbols, whatever the organism studied; row order is not kept.

Column: 1471-2105-6-62.nxml--Short_name
Caption: measurement of expression of 6 genes in 42 breast cancer biopsies (Figure 3, Table **1**)  Primers' sequencesSCGB2A2SCGB2A1CCNB1CKS2PTNLPIN2ACTBGAPD
Genes (8): ACTB, CCNB1, CKS2, GAPDH, LPIN2, PTN, SCGB2A1, SCGB2A2
